Paper: PMC3292026
Source: Rummagene, which extracts columns of genes from supplementary tables. Genes are given as human symbols even where the study used another organism, and not in the table's order.

Column: ijms-13-02331.nxml--Gene
Caption: of a group of more than 40 genes, has been identified in OSCC [20] (**Table 2**)  The most common genes silenced from promoter methylationABOAPCATMC/EBPαCDKN2ACRABP2DAPKDCCDKK3E-cadherinEDNRBGSTP1H3K4HIN1Hmlh1LHX6MGMTMINT familymiR137miR193aMX1p14p15p16p53p73PTENRARB2RASSF-1RbRUNX3SFRP1SFRP1-2-4-5TCF21THBS1TIMP3WIF1σ-14-3-3
Genes (22): ABO, APC, ARHGAP24, ATM, CDKN2A, CRABP2, DAPK1, DCC, DKK3, EDNRB, GSTP1, LHX6, MGMT, MRPL28, MX1, PTEN, RUNX3, SFRP1, TCF21, THBS1, TIMP3, WIF1
